Paper: PMC5502157
Source: Rummagene, which extracts columns of genes from supplementary tables. Genes are given as human symbols even where the study used another organism, and not in the table's order.

Column: medi-96-e7354-s001.xlsx-Sheet1-gene_symbol
Caption: Supplemental Digital Content
Genes (284): CRTC1, DCP1A, ZMYM2, PUM2, JAKMIP1, CD44, LRRC8A, ZC3HAV1, LRPPRC, COL19A1, APLF, DENND4B, SLC7A5, EPG5, ANKRD12, DPY19L4, TOMM40, HDAC7, SLC4A4, FUZ, FANCA, SYT7, TNIK, CDC14A, BMPR2, CNTLN, VCP, NQO2, PDHX, NFIA, ITGA5, PGS1, PRKDC, ADSL, PHC3, PUM1, SRPK2, ABCA5, POLE, PIK3R1, NACA, TRIP12, NAIP, SIN3A, CREBBP, ARHGEF18, WDR12, DDX17, NUCB1, SNU13, NISCH, UTP6, DHX15, OTULIN, MTMR6, SLC41A2, LRCH4, EPS15, ATP6V0A1, ENO1, RNF44, STK38, FUT8, USP34, AKR1A1, PRKCB, TNKS, FOXK2, FANCD2, DDX31, ZNF608, NUP58, HNRNPL, EIF4ENIF1, STRN3, PAXX, QSER1, UQCRC2, LRIG3, SYNCRIP, MBNL1, ARHGEF40, GPBP1, SAP130, ABLIM1, SERGEF, ERCC2, GNB1, FASTKD4, SEH1L, HEATR5A, CDKL5, ATP5PO, ZBTB20, CRACR2A, KIAA1328, PFKFB2, IQGAP1, JAK1, CNOT1, TRPM4, EMSY, ST6GAL1, LPP, GSK3A, ABCC3, EHBP1, PIF1, ATP5F1B, WWP2, SCAF4, PTPRF, GKAP1, UBE2D2, ABCC1, DAGLB, HIF1A, APP, NUP210, EDC3, MAMSTR, RAD18, AKAP9, NR4A3, BCL3, SLIT2, CARMIL1, EXOC2, ANXA6, EIF4G2, NFATC1, TUBB6, SACM1L, ALMS1, KMT2C, GAPDH, RREB1, RBM27, VCAN, GCN1, DHDDS, PTK2, ZNF800, UHRF1, HMBOX1, IFI30, SAFB2, TLN1, PYGB, SLC25A3, FANCC, ATP2B4, AP2M1, APLP2, DHX57, FAM193A, SEC24B, INTS4, ELF2, COLGALT1, TBC1D31, STAU2, UACA, CYFIP1, SLC7A6, NUP205, TIPIN, TPCN2, MYH15, DENND1A, KLHDC3, MICAL3, ELP3, CHD6, TMEM63A, POLR2I, SOAT1, USP8, MAPKAPK2, SORL1, SETD2, SAMHD1, ELMO1, EXOC6B, STK39, DOT1L, SCARB1, ARID1A, ANKRD11, FN1, ATP8B1, TTLL5, ITPR3, SLIT3, FKBP15, LPIN1, LMAN2L, IMPA2, TNFAIP3, PIK3R2, HNRNPM, BCKDK, WDR43, CDK13, WSB1, ATP2A3, RPS2, ATF2, SPTLC2, TNFRSF1A, HOOK3, CD63, RPN1, CHD1, SMG1, RECQL4, CAD, HEATR5B, PCCA, EIF3H, DDX5, ZNF638, ABCC8, M6PR, LRP1, LARS1, DIP2C, NOX4, CCDC7, BBS2, ANO4, GDPD2, VSIG10, TMEM161B, TP53BP1, EAF1, SDHB, RNGTT, ANKRD17, CALR, ECPAS, NIPSNAP2, STT3A, RIPOR2, ARFGEF2, COG3, PIGN, PSAT1, ANKIB1, GSK3B, BCAS3, SF3B1, PPP1R37, SNX14, CIITA, AP1M1, AHCTF1, AGFG2, LAPTM4A, FBXO42, HNRNPA2B1, TMED10, EML2, SLPI, HNRNPH1, NAV1, CACNA1A, LDLRAD4, NFKBIA, RUVBL2, ZMYM4, SPECC1, PHACTR4, KDM1B, NCOA1, UBE2F, INTS3, NUP160, RBFOX3, VPS8, AGFG1, PHF14, BLTP2, UBXN7
